Paper: PMC6064630
Source: Rummagene, which extracts columns of genes from supplementary tables. Genes are given as human symbols even where the study used another organism, and not in the table's order.

Column: 12944_2018_Article_824.nxml--Gene_of_interest
Caption: Total RNA was extracted from **1**  Oligonucleotide sequence 5' → 3'SIRT1AT1RAT2RACE1ACE2MASReninAngiotensionogenLeptin receptorGAPDH
Genes (6): ACE SIRT1 AGTR1 ACE2 MAS1 GAPDH
